Paper: PMC7909907
Source: Rummagene, which extracts columns of genes from supplementary tables. Genes are given as human symbols even where the study used another organism, and not in the table's order.

Column: mmc1.docx-1-Gene
Caption: A detailed methods section, including **Supplemental Tables 1 and 2**  Supplemental Data
Genes (6): ACE2, B2M, MYH7, TMPRSS2, TNF, TNNT2
